Paper: PMC13786609
Source: Rummagene, which extracts columns of genes from supplementary tables. Genes are given as human symbols even where the study used another organism, and not in the table's order.

Column: 12931_2026_3886_MOESM1_ESM.docx-1-Biomarker; 12931_2026_3886_MOESM1_ESM.docx-2-Biomarker; 12931_2026_3886_MOESM1_ESM.docx-4-Biomarker
Genes (6): S100A12, SFTPD, MMP7, MUC1, CXCL13, CCL18
